Paper: PMC9235836
Source: Rummagene, which extracts columns of genes from supplementary tables. Genes are given as human symbols even where the study used another organism, and not in the table's order.

Column: Data_Sheet1_v1.docx-0-KEGG_APOPTOSIS; Table_1_v1.docx-0-KEGG_APOPTOSIS
Genes (87): AIFM1, AKT1, AKT2, AKT3, APAF1, ATM, BAD, BAX, BCL2, BCL2L1, BID, BIRC2, BIRC3, CAPN1, CAPN2, CASP10, CASP3, CASP6, CASP7, CASP8, CASP9, CFLAR, CHP1, CHP2, CHUK, CSF2RB, CYCS, DFFA, DFFB, ENDOD1, ENDOG, EXOG, FADD, FAS, FASLG, IKBKB, IKBKG, IL1A, IL1B, IL1R1, IL1RAP, IL3, IL3RA, IRAK1, IRAK2, IRAK3, IRAK4, MAP3K14, MYD88, NFKB1, NFKBIA, NGF, NTRK1, PIK3CA, PIK3CB, PIK3CD, PIK3CG, PIK3R1, PIK3R2, PIK3R3, PIK3R5, PPP3CA, PPP3CB, PPP3CC, PPP3R1, PPP3R2, PRKACA, PRKACB, PRKACG, PRKAR1A, PRKAR1B, PRKAR2A, PRKAR2B, PRKX, RELA, RIPK1, TNF, TNFRSF10A, TNFRSF10B, TNFRSF10C, TNFRSF10D, TNFRSF1A, TNFSF10, TP53, TRADD, TRAF2, XIAP
